Gene lists read by software from the paper's tables and supplementary files (Rummagene). Names were converted to human gene symbols, whatever the organism studied; row order is not kept.

Genes (1134): AADAT, AARS2, AASS, ABAT, ABCA9, ABCB10, ABCB6, ABCB7, ABCB8, ABCD1, ABCD2, ABCD3, ABHD10, ABHD11, ACAA1, ACAA2, ACACA, ACACB, ACAD10, ACAD11, ACAD8, ACAD9, ACADL, ACADM, ACADS, ACADSB, ACADVL, ACAT1, ACCS, ACLY, ACO2, ACOD1, ACOT11, ACOT13, ACOT2, ACOT7, ACOT9, ACP6, ACSF2, ACSF3, ACSL1, ACSL6, ACSM1, ACSM2A, ACSM2B, ACSM3, ACSM4, ACSM5, ACSS1, ACSS3, ADCK1, ADCK2, ADCK5, ADCY10, ADHFE1, AFG1L, AFG3L2, AGK, AGMAT, AGPAT4, AGPAT5, AGXT, AGXT2, AHCYL1, AIFM1, AIFM2, AIFM3, AK2, AK3, AK4, AKAP1, AKAP10, AKR1B10, AKR7A2, ALAS1, ALAS2, ALDH18A1, ALDH1B1, ALDH1L1, ALDH1L2, ALDH2, ALDH3A2, ALDH4A1, ALDH5A1, ALDH6A1, ALDH7A1, ALDH9A1, ALKBH1, ALKBH7, AMACR, AMT, ANGEL2, ANTKMT, APEX1, APOO, APOOL, ARF5, ARG2, ARL2, ARMC10, ARMCX1, ARMCX2, ARMCX3, ARMCX6, ASPNAT, ATAD1, ATAD3A, ATAD3B, ATP23, ATP5F1A, ATP5F1B, ATP5F1C, ATP5F1D, ATP5F1E, ATP5IF1, ATP5MC1, ATP5MC2, ATP5MC3, ATP5ME, ATP5MF, ATP5MF-PTCD1, ATP5MG, ATP5MJ, ATP5MK, ATP5PB, ATP5PD, ATP5PF, ATP5PO, ATPAF1, ATPAF2, ATPSCKMT, AUH, AURKAIP1, BAD, BAK1, BAX, BBC3, BCAT2, BCKDHA, BCKDHB, BCKDK, BCL2, BCL2A1, BCL2L1, BCL2L10, BCL2L11, BCL2L13, BCL2L2, BCO2, BCS1L, BDH1, BID, BIK, BLOC1S1, BNIP3, BNIP3L, BOK, BOLA1, BOLA3, BPHL, C15orf61, C1QBP, C2orf69, C5orf63, C6orf136, C8orf82, CA5A, CA5B, CARS2, CASP3, CASP8, CASP9, CAT, CBR3, CBR4, CCDC127, CCDC51, CCDC90B, CDK5RAP1, CEP89, CHCHD1, CHCHD10, CHCHD2, CHCHD3, CHCHD4, CHCHD5, CHCHD6, CHCHD7, CHDH, CHPT1, CISD1, CISD3, CKMT1A, CKMT1B, CKMT2, CLPB, CLPP, CLPX, CLYBL, CMC1, CMC2, CMC4, CMPK2, COA1, COA3, COA4, COA5, COA6, COA7, COA8, COASY, COMT, COMTD1, COQ10A, COQ10B, COQ2, COQ3, COQ4, COQ5, COQ6, COQ7, COQ8A, COQ8B, COQ9, COX10, COX11, COX14, COX15, COX16, COX17, COX18, COX19, COX20, COX4I1, COX4I2, COX5A, COX5B, COX6A1, COX6A2, COX6B1, COX6B2, COX6C, COX7A1, COX7A2, COX7A2L, COX7B, COX7B2, COX7C, COX8A, COX8C, COXFA4, COXFA4L3, CPOX, CPS1, CPT1A, CPT1B, CPT1C, CPT2, CRAT, CRLS1, CROT, CRY1, CRYZ, CS, CSKMT, CYB5B, CYB5R3, CYC1, CYCS, CYP11A1, CYP11B1, CYP11B2, CYP24A1, CYP27A1, CYP27B1, D2HGDH, DAP3, DARS2, DBI, DBT, DCAKD, DCXR, DDX28, DECR1, DELE1, DGLUCY, DGUOK, DHODH, DHRS1, DHRS2, DHRS4, DHRS7B, DHTKD1, DHX30, DIABLO, DLAT, DLD, DLST, DMAC1, DMAC2, DMAC2L, DMGDH, DMPK, DNA2, DNAJA3, DNAJC11, DNAJC15, DNAJC19, DNAJC28, DNAJC30, DNAJC4, DNLZ, DNM1L, DTYMK, DUS2, DUT, EARS2, ECH1, ECHDC1, ECHDC2, ECHDC3, ECHS1, ECI1, ECI2, ECSIT, EFHD1, EHHADH, ELAC2, ENDOG, EPHX2, ERAL1, ETFA, ETFB, ETFBKMT, ETFDH, ETFRF1, ETHE1, EXD2, EXOG, FABP1, FAHD1, FAHD2A, FAM162A, FAM185A, FARS2, FASN, FASTK, FASTKD1, FASTKD2, FASTKD3, FASTKD4, FASTKD5, FBXL4, FDPS, FDX1, FDX2, FDXR, FECH, FH, FHIT, FIS1, FKBP10, FKBP8, FLAD1, FMC1, FOXRED1, FPGS, FTH1, FTMT, FUNDC1, FUNDC2, FXN, GADD45GIP1, GARS1, GATB, GATC, GATD3, GATM, GCAT, GCDH, GCSH, GDAP1, GFER, GFM1, GFM2, GHITM, GLDC, GLOD4, GLRX2, GLRX5, GLS, GLS2, GLUD1, GLUD2, GLYAT, GLYCTK, GOLPH3, GOT2, GPAM, GPAT2, GPD2, GPT2, GPX1, GPX4, GRHPR, GRPEL1, GRPEL2, GRSF1, GSR, GSTK1, GSTZ1, GTPBP10, GTPBP3, GTPBP6, GUF1, GUK1, HADH, HADHA, HADHB, HAGH, HAO2, HARS2, HCCS, HDHD3, HDHD5, HEBP1, HEMK1, HIBADH, HIBCH, HIGD1A, HIGD2A, HINT1, HINT2, HINT3, HMGCL, HMGCS2, HOGA1, HPDL, HSCB, HSD17B10, HSD17B4, HSD17B8, HSDL1, HSDL2, HSPA9, HSPD1, HSPE1, HTATIP2, HTD2, HTRA2, IARS2, IBA57, IDE, IDH2, IDH3A, IDH3B, IDH3G, IDI1, IFI27, IMMP1L, IMMP2L, IMMT, ISCA1, ISCA2, ISCU, ISOC2, IVD, KARS1, KGD4, KMO, KYAT3, L2HGDH, LACTB, LACTB2, LAP3, LARS2, LDHAL6B, LDHB, LDHD, LETM1, LETM2, LETMD1, LIAS, LIG3, LIPT1, LIPT2, LONP1, LRPPRC, LYPLA1, LYPLAL1, LYRM1, LYRM2, LYRM4, LYRM7, LYRM9, MACROD1, MAIP1, MALSU1, MAOA, MAOB, MARCHF5, MARS2, MAVS, MCAT, MCCC1, MCCC2, MCCD1, MCEE, MCL1, MCRIP2, MCU, MCUB, MCUR1, MDH2, ME2, ME3, MECR, METAP1D, METTL15, METTL17, METTL4, METTL5, METTL8, MFF, MFN1, MFN2, MGARP, MGME1, MGST1, MGST3, MICOS10, MICOS13, MICU1, MICU2, MICU3, MIEF1, MIEF2, MIGA1, MIGA2, MIMS1, MIMS2, MIPEP, MISO1, MIX23, MLYCD, MMAA, MMAB, MMADHC, MMUT, MOCS1, MPC1, MPC1L, MPC2, MPST, MPV17, MPV17L, MPV17L2, MRM1, MRM2, MRM3, MRPL1, MRPL10, MRPL11, MRPL12, MRPL13, MRPL14, MRPL15, MRPL16, MRPL17, MRPL18, MRPL19, MRPL2, MRPL20, MRPL21, MRPL22, MRPL23, MRPL24, MRPL27, MRPL28, MRPL3, MRPL30, MRPL32, MRPL33, MRPL34, MRPL35, MRPL36, MRPL37, MRPL38, MRPL39, MRPL4, MRPL40, MRPL41, MRPL42, MRPL43, MRPL44, MRPL45, MRPL46, MRPL47, MRPL48, MRPL49, MRPL50, MRPL51, MRPL52, MRPL53, MRPL54, MRPL55, MRPL57, MRPL58, MRPL9, MRPS10, MRPS11, MRPS12, MRPS14, MRPS15, MRPS16, MRPS17, MRPS18A, MRPS18B, MRPS18C, MRPS2, MRPS21, MRPS22, MRPS23, MRPS24, MRPS25, MRPS26, MRPS27, MRPS28, MRPS30, MRPS31, MRPS33, MRPS34, MRPS35, MRPS5, MRPS6, MRPS7, MRPS9, MRRF, MRS2, MSRA, MSRB2, MSRB3, MT-ATP6, MT-ATP8, MT-CO1, MT-CO2, MT-CO3, MT-CYB, MT-ND1, MT-ND2, MT-ND3, MT-ND4, MT-ND4L, MT-ND5, MT-ND6, MTARC1, MTARC2, MTCH1, MTCH2, MTERF1, MTERF2, MTERF3, MTERF4, MTFMT, MTFP1, MTFR1, MTFR1L, MTFR2, MTG1, MTG2, MTHFD1L, MTHFD2, MTHFD2L, MTHFS, MTIF2, MTIF3, MTO1, MTPAP, MTRES1, MTRF1, MTRF1L, MTRFR, MTX1, MTX2, MTX3, MUL1, MUTYH, MYG1, MYO19, NADK2, NAGS, NARS2, NAXD, NAXE, NBR1, NDUFA1, NDUFA10, NDUFA11, NDUFA12, NDUFA13, NDUFA2, NDUFA3, NDUFA5, NDUFA6, NDUFA7, NDUFA8, NDUFA9, NDUFAB1, NDUFAF1, NDUFAF2, NDUFAF3, NDUFAF4, NDUFAF5, NDUFAF6, NDUFAF7, NDUFAF8, NDUFB1, NDUFB10, NDUFB11, NDUFB2, NDUFB3, NDUFB4, NDUFB5, NDUFB6, NDUFB7, NDUFB8, NDUFB9, NDUFC1, NDUFC2, NDUFS1, NDUFS2, NDUFS3, NDUFS4, NDUFS5, NDUFS6, NDUFS7, NDUFS8, NDUFV1, NDUFV2, NDUFV3, NEU4, NFS1, NFU1, NGRN, NIF3L1, NIPSNAP1, NIPSNAP2, NIPSNAP3A, NIPSNAP3B, NIT1, NIT2, NLN, NLRX1, NME3, NME4, NME6, NMNAT3, NNT, NOA1, NOCT, NRDC, NSUN2, NSUN3, NSUN4, NT5DC2, NT5DC3, NT5M, NTHL1, NUBPL, NUDT13, NUDT19, NUDT2, NUDT5, NUDT6, NUDT8, NUDT9, OAT, OCIAD1, OCIAD2, OGDH, OGDHL, OGG1, OMA1, OPA1, OPA3, OSBPL1A, OSGEPL1, OTC, OXA1L, OXCT1, OXCT2, OXLD1, OXNAD1, OXR1, OXSM, PABPC5, PAICS, PAM16, PANK2, PARK7, PARL, PARS2, PC, PCBD2, PCCA, PCCB, PCK2, PDE12, PDE2A, PDF, PDHA1, PDHA2, PDHB, PDHX, PDK1, PDK2, PDK3, PDK4, PDP1, PDP2, PDPR, PDSS1, PDSS2, PET100, PET117, PEX11B, PGAM5, PGS1, PHB1, PHB2, PHYH, PICK1, PIF1, PIGBOS1, PINK1, PISD, PITRM1, PLD6, PLGRKT, PLPBP, PLSCR3, PMAIP1, PMPCA, PMPCB, PNKD, PNPLA8, PNPO, PNPT1, POLB, POLDIP2, POLG, POLG2, POLQ, POLRMT, PPA2, PPIF, PPM1K, PPOX, PPTC7, PRDX2, PRDX3, PRDX4, PRDX5, PRDX6, PRELID1, PRELID2, PRELID3A, PRELID3B, PREPL, PRIMPOL, PRKACA, PRKN, PRODH, PRODH2, PRORP, PRSS35, PRXL2A, PTCD1, PTCD2, PTCD3, PTGES2, PTGR3, PTPMT1, PTRH1, PTRH2, PUS1, PUSL1, PXMP2, PXMP4, PYCR1, PYCR2, PYURF, QDPR, QRSL1, QTRT1, RAB24, RAB5IF, RARS2, RBFA, RCC1L, RDH13, RDH14, RECQL4, REXO2, RFK, RHOT1, RHOT2, RIDA, RMDN1, RMDN3, RMND1, RNASEH1, ROMO1, RPIA, RPUSD3, RPUSD4, RSAD1, RTL10, RTN4IP1, SAMM50, SARDH, SARS2, SCO1, SCO2, SCP2, SDHA, SDHAF1, SDHAF2, SDHAF3, SDHAF4, SDHB, SDHC, SDHD, SDR39U1, SDSL, SELENOO, SEPTIN4, SERAC1, SERHL2, SETD9, SFXN1, SFXN2, SFXN3, SFXN4, SFXN5, SHMT2, SIRT3, SIRT4, SIRT5, SLC25A1, SLC25A10, SLC25A11, SLC25A12, SLC25A13, SLC25A14, SLC25A15, SLC25A16, SLC25A18, SLC25A19, SLC25A20, SLC25A21, SLC25A22, SLC25A23, SLC25A24, SLC25A25, SLC25A26, SLC25A27, SLC25A28, SLC25A29, SLC25A3, SLC25A30, SLC25A31, SLC25A32, SLC25A33, SLC25A34, SLC25A35, SLC25A36, SLC25A37, SLC25A38, SLC25A39, SLC25A4, SLC25A40, SLC25A41, SLC25A42, SLC25A43, SLC25A44, SLC25A45, SLC25A46, SLC25A47, SLC25A48, SLC25A5, SLC25A51, SLC25A52, SLC25A53, SLC25A6, SLC30A9, SLC8B1, SLIRP, SMDT1, SMIM20, SMIM8, SNAP29, SND1, SOD1, SOD2, SPATA19, SPATA20, SPG7, SPHK2, SPHKAP, SPIRE1, SPR, SPRYD4, SPTLC2, SQOR, SSBP1, STAR, STARD7, STOM, STOML2, STX17, STYXL1, SUCLA2, SUCLG1, SUCLG2, SUGCT, SUOX, SUPV3L1, SURF1, SYNJ2BP, TACO1, TAMM41, TARS2, TCAIM, TDRKH, TEFM, TFAM, TFB1M, TFB2M, THEM4, THEM5, THG1L, THNSL1, TIMCC, TIMM10, TIMM10B, TIMM13, TIMM17A, TIMM17B, TIMM21, TIMM22, TIMM23, TIMM29, TIMM44, TIMM50, TIMM8A, TIMM8B, TIMM9, TIMMDC1, TK2, TMEM11, TMEM126A, TMEM126B, TMEM143, TMEM14C, TMEM177, TMEM186, TMEM205, TMEM65, TMEM70, TMLHE, TOMM20, TOMM20L, TOMM22, TOMM34, TOMM40, TOMM40L, TOMM5, TOMM6, TOMM7, TOMM70, TOP1MT, TOP3A, TRAP1, TRIAP1, TRIT1, TRMT1, TRMT10C, TRMT2B, TRMT5, TRMT61B, TRMU, TRNT1, TRUB2, TSFM, TSPO, TST, TSTD1, TSTD3P, TTC19, TUFM, TWNK, TXN2, TXNRD1, TXNRD2, UCP1, UCP2, UCP3, UNG, UQCC1, UQCC2, UQCC3, UQCC4, UQCR10, UQCR11, UQCRB, UQCRC1, UQCRC2, UQCRFS1, UQCRH, UQCRQ, USP30, VARS2, VDAC1, VDAC2, VDAC3, VPS13D, VWA8, WARS2, XPNPEP3, YARS2, YBEY, YME1L1, YRDC
Column: aging-15-205143-s002.xlsx-Sheet1-Supplementary_Table_1_MRGs_list_from_MitoCarta3_0
Caption: data and conversion to transcripts per million (TPM). A total of 1,136 mitochondrial-localized genes (**Supplementary Table 1**)

Paper: PMC10713410
